Source: Rummagene, which extracts columns of genes from supplementary tables. Genes are given as human symbols even where the study used another organism, and not in the table's order.

Genes (5): AIRE NAA38 NRG2 SLC29A4 SPC24
Column: gkp146.nxml--Standard_name
Caption: upf1Δ mutants. Ten of these mRNAs accumulated to higher levels in an upf1Δ mutant (**Table 2**)  Wild-type mRNAs with long 3′-UTRs tend to be degraded by the NMD pathwayPGA1ENT4SPC24DON1GUD1YPT35MPA43MAK31SSY5

Paper: PMC2685090
